Gene lists read by software from the paper's tables and supplementary files (Rummagene). Names were converted to human gene symbols, whatever the organism studied; row order is not kept.

Genes (6): SIRT5 CPT1A HAT1 SIRT7 KAT2A OXCT1
Column: cancers-17-02652.nxml-Table_1-Members

Paper: PMC12384786
